Paper: PMC8247954
Source: Rummagene, which extracts columns of genes from supplementary tables. Genes are given as human symbols even where the study used another organism, and not in the table's order.

Column: AJMG-185-1468-s002.docx-0-ABCD1
Caption: The variants were filtered according to the following strategies: (**1**)  Supplementary Table 1 ID‐associated genes. Supplementary Table 2. Variants evaluation  Click here for additional data file
Genes (77): BCS1L ALG9 CA8 ALG6 ATRX ABHD5 CLN5 ACSL4 CC2D2A ATP1A2 BBS2 ARG1 ACTB ATP6AP2 AR ARHGEF9 ALDH3A2 AQP2 BUB1B CIC CNNM2 ALDOB CACNA1C CA2 ATP6V1B1 BBS1 ALDH2 COL1A1 BSCL2 CASK ARX ATP8B1 AGPAT2 ARHGEF6 ARFGEF2 AVPR1B CD96 ATM CDKL5 CHD7 CDK5R1 COG8 CNTNAP2 BCKDHB CEP290 BBS4 CPS1 ANKH ACOX1 ATR ATP2A2 ALG12 CDKN1C CACNA1A ARSA ALX4 BCOR ASPA AP1S2 AVP CLN8 AVPR2 AGTR2 AHI1 CHKB CLCNKB ADSL ALDH5A1 ALG2 BRAF BRWD3 ASPM CBS ATP8A2 AGL CHAT AFP

Column: AJMG-185-1468-s002.docx-0-CRADD
Caption: The variants were filtered according to the following strategies: (**1**)  Supplementary Table 1 ID‐associated genes. Supplementary Table 2. Variants evaluation  Click here for additional data file
Genes (77): ELK1 GBA1 FTL DYNC1H1 DACH2 EVC CUL7 DLD EHMT1 DPAGT1 FMR1 GFAP FANCA GATM FBLN1 DISC1 EIF2S3 G6PC1 FGFR2 DNMT3B GDI1 GCDH FKTN EIF2B4 CYP2C9 FUCA1 EIF2B5 FKRP ERCC6 EP300 CYP27A1 FOXG1 DKC1 DCAF17 FLNA CRBN ERCC8 DRD2 GAMT ECM1 FTCD EXT1 FGD1 DCX DPM1 EIF2AK3 CREBBP DUOX2 DEAF1 EFHC2 GH1 DPP6 FGFR3 EIF2B2 EFNB1 FRAS1 GALT CYB5R3 DBT DLG3 FTSJ1 ESCO2 DPYD ETHE1 FTO FH DDC EMG1 ERCC3 ERCC2 CYP1A2 CUL4B DMD DHCR7 FOXL2 GCK DYM

Column: AJMG-185-1468-s002.docx-0-GHR
Caption: The variants were filtered according to the following strategies: (**1**)  Supplementary Table 1 ID‐associated genes. Supplementary Table 2. Variants evaluation  Click here for additional data file
Genes (77): HAL GHRHR IL1RAPL1 LARGE1 HR HUWE1 KLK1 GRIA3 IGF1 KRAS MBD1 IGF1R MAP2K2 MBD5 MAP4 HBD MAT1A IDUA MANBA INSR IGHMBP2 GJA1 MAN2B1 GLDC GNPAT KIFBP GLB1 KRT14 HPD GRIN2B GP1BB KCNK9 HDAC4 GRIN2A KCNQ2 HRAS HBG2 GRB10 IGFALS LRP6 GLI3 HMOX1 IRF6 LAMP2 IGBP1 GK MAP7D3 MAOA KDM5C HMGCL IVD GPC3 LRP5 GNAS HMBS MAP3K15 HPRT1 HADHA CRPPA HSD17B4 ANOS1 GSK3B MAGT1 HEXA LAMB2 GLRA1 MAP2K1 KCNJ11 GMPPB MAPT LMNA KIF5A HSD17B10 L1CAM GUSB GRIK4 HOXA1

Column: AJMG-185-1468-s002.docx-0-MCOLN1
Caption: The variants were filtered according to the following strategies: (**1**)  Supplementary Table 1 ID‐associated genes. Supplementary Table 2. Variants evaluation  Click here for additional data file
Genes (77): NGF MLC1 PHKG2 OCRL MECP2 PGK1 MPDU1 PAK3 NHS PHEX NTRK1 MGAT2 PAWR NSD1 MVK MID1 PIGL NLGN4X PAX8 MRAP MPV17 NHEJ1 NKX2-1 MED13L PAX6 PEX7 PCCB PAH PDHA1 MLYCD NDUFV1 NLRP7 NF1 NIPBL OMG NDP MRPL12 PHKA2 PAFAH1B1 PEX12 PHF8 NDUFS1 MTHFR NLRP3 OPHN1 NAGA PEX10 MPLKIP NAGLU PGAP3 MED12 PCSK1 MEN1 NPC1 OFD1 PHF6 PCM1 NR0B1 PCDH19 MCPH1 NPHP1 PEPD PGAP2 NPAS3 NCS1 NOTCH3 NPHP4 NLGN4Y MEF2C PC MKKS PANK2 NBN NEU1 NRXN1 PHGDH MSX2

Column: AJMG-185-1468-s002.docx-0-PIGO
Caption: The variants were filtered according to the following strategies: (**1**)  Supplementary Table 1 ID‐associated genes. Supplementary Table 2. Variants evaluation  Click here for additional data file
Genes (77): SHOX SLC25A15 RPL5 PTS SLC2A1 SLC7A7 RUNX2 PIGV SHH POMGNT1 PLP1 SMC3 RAD50 RPS19 PQBP1 POU1F1 POLG RAB3GAP2 SLC16A2 RPS27A SATL1 PMM2 SACS RPS15 PRODH PUS1 SMC1A SHROOM4 PINK1 PSAT1 SGSH SLC4A4 RPGRIP1L SLC12A3 PPOX SC5D PTEN SDHA PPT1 PROP1 RPL11 SCN2A RARS2 SCN4A POMT1 SLC12A6 RBBP8 SLC6A8 PRSS12 SGCA SHANK2 RPS17 SECISBP2 RPS6KA3 SLC35C1 RPS7 PRPS1 RPL36 RAI1 PTPN11 SERPINI1 SATB2 SIL1 RECQL4 SLC9A6 POMT2 PTCH1 SLC37A4 SLC7A5 PROC RHO PLP2 PRKCG RAB39B RUNX1 SLC17A5 SBDS

Column: AJMG-185-1468-s002.docx-0-SMS
Caption: The variants were filtered according to the following strategies: (**1**)  Supplementary Table 1 ID‐associated genes. Supplementary Table 2. Variants evaluation  Click here for additional data file
Genes (76): UBR1 TSPAN7 TWIST1 USP9X TSC1 TPP1 SPG11 UBE3A TBCE ZFYVE26 UBE2A SYNGAP1 SPINK5 WFS1 ZBTB16 TUFM TRIM37 TIMM8A ZDHHC9 TAT VLDLR VSX2 STIL SOS1 SYP SURF1 TCF4 VPS13B TSEN54 TMCO1 TUSC3 SRGAP3 TBX1 TCIRG1 UQCRQ TBC1D24 UPF3B TUBA1A WT1 ZCCHC13 SYT14 UROC1 SPR TGFBR2 ZCCHC12 STXBP1 SRPX2 TSEN34 SPAST WWOX TRPS1 TSHB SOX10 ZNF711 TECR TSEN2 STRA6 TSHR VSIG4 YY1 TGFB3 SOX9 TCN2 ZMPSTE24 ZNF41 ZEB2 THRB TSC2 ZNF81 UNC13D TGFBR1 STAT5B TRAPPC9 WDR19 TF ZNF674
